Paper: PMC9168968 (part 1 of 3)
Source: Rummagene, which extracts columns of genes from supplementary tables. Genes are given as human symbols even where the study used another organism, and not in the table's order.

Column: MOL2-16-2174-s001.xlsx-Univariate_Cox_regression-Gene
Caption: a six‐gene prognostic risk scoring model with most optimal candidates (Fig. 3A,B and Table **S5**)  Table S5. Statistical results for the construction and validation of the IMP‐associated signature scoring model  Click here for additional data file
Genes (1747): AACS, AADAT, ABCA12, ABCA3, ABCA4, ABCA5, ABCB6, ABCC10, ABCC2, ABCC9, ABCG8, ABHD10, ABLIM1, ABLIM3, ABRAXAS1, ACER2, ACHE, ACP4, ACRV1, ACSL4, ACSL5, ACTA1, ACTA2, ACTB, ACTG2, ACTN1, ADAD2, ADAM22, ADAM29, ADAM7, ADAMTS14, ADAMTS16, ADAMTS17, ADAMTS18, ADAMTSL1, ADAP2, ADGRD1, ADGRE1, ADGRG6, ADH1B, ADK, ADM5, ADORA1, ADORA3, ADRA1A, ADRA1B, AFAP1L2, AFDN, AGAP3, AGFG2, AGPAT5, AHCTF1, AIF1, AK3, AKIRIN1, ALDH1A1, ALDH1A2, ALG9, ALOX5AP, ALS2, AMACR, AMELX, AMER3, AMIGO2, AMPD1, AMY1A, ANGPT1, ANGPT4, ANGPTL4, ANGPTL6, ANGPTL7, ANKAR, ANKH, ANKMY1, ANKRD23, ANKRD30B, ANKRD45, ANO4, ANO5, ANP32E, ANPEP, ANXA13, ANXA9, AOC2, AOC3, AP2S1, APBB1IP, APCDD1, APLN, APOBEC3C, APOBR, APOC1, APOE, APOL1, APOL6, ARHGAP18, ARHGAP36, ARHGAP44, ARHGAP9, ARHGDIB, ARHGEF10, ARHGEF17, ARHGEF25, ARHGEF39, ARHGEF40, ARL11, ARMC3, ARPC1B, ARSJ, ART4, ARX, AS3MT, ASB11, ASIC3, ASIP, ASPNAT, ASRGL1, ASS1, ATAD2, ATG9B, ATM, ATOSA, ATP1A2, ATP23, ATP6AP2, ATP6V0A4, ATP6V0C, ATP9B, ATXN1, AURKB, B3GALNT2, B3GNT8, B4GALNT1, BACE2, BACH2, BAG5, BAIAP2L1, BAIAP2L2, BARD1, BBLN, BBOX1, BCAS1, BCKDHB, BCL3, BCL7A, BEST4, BHLHA15, BIN2, BIRC3, BLVRB, BMP2, BMP8A, BMP8B, BNC2, BNIP3, BNIPL, BORCS6, BPI, BPIFB2, BRI3, BRI3BP, BSND, BTAF1, BTC, BTK, C10orf71, C11orf87, C14orf180, C16orf90, C17orf67, C1QA, C1QB, C1QC, C1R, C1RL, C1orf162, C1orf198, C2, C2CD4A, C3, C3AR1, C3orf18, C4A, C5AR1, C5orf46, CA3, CA4, CA9, CABP1, CACNA1C, CACNA1E, CACNA2D4, CACNB4, CACNG2, CACNG4, CACNG7, CADM1, CALD1, CALHM5, CAMK1G, CAMK2N2, CAMSAP3, CAPG, CAPN13, CAPN3, CAPNS2, CARD10, CARD11, CARD6, CASP5, CASS4, CASTOR1, CATSPER1, CAV1, CAV2, CAVIN1, CAVIN4, CBFA2T3, CBL, CBLN2, CBLN4, CCDC102B, CCDC144A, CCDC158, CCDC186, CCDC197, CCDC60, CCDC71L, CCDC85C, CCIN, CCL15, CCL18, CCL2, CCL23, CCL28, CCL4, CCM2, CCN2, CCND3, CCR5, CCT8, CD14, CD163, CD2, CD209, CD247, CD27, CD33, CD36, CD37, CD3D, CD3E, CD4, CD44, CD48, CD5, CD52, CD53, CD55, CD59, CD6, CD68, CD74, CD79A, CD80, CD82, CD8A, CDA, CDC14A, CDC14B, CDC20B, CDCA2, CDCA7, CDH10, CDH2, CDH3, CDHR4, CDK15, CDKL4, CDO1, CEACAM21, CEACAM4, CEBPA, CEL, CELF2, CENPE, CENPT, CEP295, CEP44, CERS6, CFAP44, CFAP47, CFAP95, CFAP97, CFI, CGB8, CGREF1, CHAC2, CHCHD10, CHD1L, CHEK1, CHML, CHMP4C, CHORDC1, CHRDL2, CHRM1, CHRNA1, CHRNA2, CIMIP2B, CIMIP6, CIP2A, CISH, CITED2, CKMT1B, CKMT2, CLEC18A, CLEC2B, CLEC3A, CLEC4A, CLEC5A, CLEC7A, CLIC2, CLIP2, CLRN1, CLSTN3, CLTCL1, CMKLR1, CMTM8, CMYA5, CNN1, CNNM1, CNNM2, CNPY3, CNR1, CNTN1, CNTN6, CNTNAP5, COBLL1, COCH, COL11A2, COL13A1, COL22A1, COL24A1, COL26A1, COL2A1, COL4A3, COL4A4, COL5A2, COL8A1, COL8A2, COLEC10, CORO1A, CORO7, CORT, COX6A2, COX7B2, CP, CPE, CPEB3, CPM, CPNE5, CPPED1, CREB5, CREBL2, CREBZF, CRIP1, CRISP2, CRISPLD2, CRMP1, CRYAB, CRYBA2, CRYBG1, CSF1, CSF1R, CSF2RB, CSF3R, CSPG5, CST3, CTAG1B, CTAG2, CTF1, CTNNBIP1, CTPS1, CTSB, CTSD, CTSV, CTSW, CTSZ, CUL9, CUTC, CWH43, CXADR, CXCL12, CXCR3, CXCR6, CXXC5, CYBB, CYFIP2, CYP19A1, CYP2C19, CYP2C9, CYP2S1, CYTH4, CYTL1, DAB2, DACH2, DACT1, DCAF12L2, DCAF8L2, DCBLD2, DCC, DCHS2, DCLRE1A, DDN, DDX21, DEF6, DEFA1, DENND11, DENND1C, DENND2B, DENND2C, DENND4A, DERL3, DGAT2, DGKK, DHCR7, DHPS, DIPK2A, DIRAS1, DKK1, DLG5, DLL1, DLX1, DLX2, DLX3, DMP1, DNA2, DNAI1, DNALI1, DOCK2, DOCK3, DOCK8, DOK2, DOK3, DOK4, DOK5, DOK6, DPPA2, DPYD, DRAM1, DRC12, DSE, DSEL, DSG1, DSG3, DSG4, DTNA, DTWD2, DTX1, DTX4, DUSP18, DUSP23, DUSP3, DUSP6, DYNC2H1, DYNLL2, ECE1, EDA, EDIL3, EDN2, EDRF1, EEF1B2, EEPD1, EFCAB7, EFHD1, EFHD2, EFNB1, EGLN1, EHD2, EIF4E3, ELF3, ELFN1, ELFN2, ELL3, EMB, EMP3, ENG, ENHO, ENTPD3, ENTPD7, ENTREP1, EPCAM, EPHA10, EPHA6, EPN2, EPPIN, EPYC, ERAP2, ERBB4, ERFE, ERMP1, ERVV-1, ESPN, ETFRF1, ETHE1, ETV1, ETV4, ETV5, ETV6, EVA1A, EVI2B, EVX1, EXPH5, EYA2, EZHIP, F13A1, F2RL1, FAAH, FADS1, FADS2, FAIM2, FAM117B, FAM131B, FAM133A, FAM153A, FAM162A, FAM20B, FAM216A, FAM217A, FAM241A, FAM76B, FAM91A1, FANCC, FANCE, FANCI, FAP, FAR2, FARP2, FASN, FAT3, FBLIM1, FBXO40, FCER1G, FCGR1A, FCGR2A, FCGR2B, FCGR3A, FCGRT, FCHO1, FCN3, FCRL6, FCRLB, FDFT1, FDPS, FDX1, FERMT1, FERMT3, FGD3, FGF5, FGF7, FGFBP2, FGFR3, FGL1, FHL2, FHOD3, FIBCD1, FKBP11, FLYWCH2, FMNL1, FMO1, FMO3, FMO4, FNBP1, FOLR2, FOXG1, FOXI1, FOXP1, FOXP4, FPR1, FRMD1, FRMD4A, FRMD5, FRS3, FRZB, FSTL5, FTHL17, FTL, FUCA1, FUT7, FYRD1, FZD1, FZD2, G6PC1, G6PD, GAB3, GABRA3, GABRA5, GABRA6, GAD1, GAGE1, GAL, GAL3ST4, GALM, GALNS, GALNT10, GALNT14, GALNT3, GAPT, GAS1, GAS6, GAS7, GASK1B, GBP1, GBP2, GBP3, GBP5, GDA, GDF5, GDF7, GDPD2, GDPD4, GFAP, GGT1, GIMAP1, GIMAP5, GJA3, GJA4, GJA5, GJA9, GLB1L2, GLIPR1, GLIPR2, GMIP, GNA15, GNAI1, GNAI2, GNAT3, GNG4, GNG5, GOLGA7B, GPBAR1, GPD1, GPER1, GPR137B, GPR137C, GPR20, GPR3, GPR37, GPR50, GPR65, GPR84, GPRASP1, GPRC5A, GPSM3, GPX1, GPX7, GRAMD1B, GRAMD2A, GRAMD2B, GREB1L, GRHL3, GRID2, GRIN1, GRIN2D, GRIN3B, GRM4, GRN, GSG1L, GSX2, GTPBP8, GTSF1, GUCA1A, GYPC, GZMA, GZMB, GZMH, H2AC21, H2BC26, H2BC3, HADH, HAUS6, HAVCR1, HAVCR2, HBA2, HBE1, HCFC1R1, HCK, HCLS1, HCN4, HCST, HDAC7, HECTD2, HELB, HELLS, HEPH, HES1, HES2, HGF, HIC1, HIF3A, HK2, HK3, HLA-DMA, HLA-DMB, HLA-DOA, HLA-DPB1, HLA-DQA1, HLA-DQB1, HLA-DRB1, HLA-DRB5, HMGCLL1, HMMR, HMOX1, HOMER2, HOXA6, HOXB5, HOXD13, HPDL, HPF1, HPGD, HSD17B2, HSD3B7, HSPB2, HSPB8, HTR1B, HTR1E, HTR2B, HTRA3, HYAL1, HYAL2, ICOS, ID2, IDI2, IER3, IFI30, IFIT1, IFIT2, IFT25, IGDCC3, IGF1R, IGF2, IGFBP4, IGFBP7, IGFBPL1, IGFLR1, IGSF11, IGSF21, IKZF1, IL10RA, IL11, IL13, IL13RA2, IL17RB, IL17RD, IL20RB, IL27RA, IL2RA, IL2RG, IL31RA, IL6, INA, INPP1, INPP4A, INSC, INSIG1, INSYN2A, INTS6, IRAG1, IRF2BPL, IRF4, IRF5, IRX3, IRX5, ISLR, ISLR2, ISM1, ISM2, ITGA10, ITGA3, ITGA5, ITGAE, ITGAL, ITGAM, ITGB2, ITGB5, ITGBL1, ITIH6, ITK, ITPK1, JAG2, JAK3, JCAD, JCHAIN, JMJD1C, JPH2, KANSL1L, KAZALD1, KBTBD11, KBTBD13, KCNA2, KCNA3, KCNAB2, KCNC3, KCND2, KCNH6, KCNJ12, KCNJ5, KCNJ9, KCNK12, KCNK4, KCNMA1, KCNQ4, KCNU1, KCTD17, KDM4C, KHK, KIAA1549L, KIAA1958, KIDINS220, KIF19, KIF20B, KIF21A, KIF21B, KIF25, KIF26A, KIF26B, KIF7, KLC4, KLHL13, KLHL25, KLHL28, KLHL4, KLK1, KLK14, KLK3, KLRC2, KLRC3, KLRC4, KLRK1, KRABD2, KRT6B, KRTAP13-1, LAG3, LAIR1, LAPTM5, LASP1, LAT, LAT2, LCK, LCLAT1, LCP1, LCP2, LFNG, LGALS1, LGALS9, LIF, LILRA4, LILRA6, LILRB2, LILRB3, LILRB4, LIMK1, LIMS1, LIN7A, LIPE, LMCD1, LMOD2, LONRF2, LOX, LOXL1, LOXL4, LPAR3, LPAR5, LPL, LPO, LPXN, LRP2, LRP5, LRP8, LRRC1, LRRC10B, LRRC25, LRRC32, LRRC9, LRTM3, LSMEM2, LST1, LTB, LTBP2, LTC4S, LTK, LTN1, LY86, LY96, LYL1, LYPD8, LYSMD1, LYVE1, LYZ, LZTS1, MAD2L1BP, MAGEA1, MAGEA10, MAGEA11, MAGEA12, MAGEA3, MAGEA4, MAGEB1, MAGEB17, MAGEB2, MAGEB6, MAGEC2, MAGEL2, MAL, MAMLD1, MAN2A2, MAOB, MAP1S, MAP3K10, MAP3K14, MAP3K15, MAP3K5, MAP6D1, MARCHF2, MARCO, MARK3, MARVELD2, MAST4, MB, MBP, MCAM, MCF2L, MCF2L2, MCM2, MCPH1, MDFI, MDGA1, MDGA2, ME1, MEA1, MED20, MEF2A, MEF2C, MEGF11, MEIS3, MEOX1, MEPE, MESP1, METRN, METTL8, MFAP2, MFAP3L, MFAP4, MFAP5, MFNG, MGARP, MICAL1, MILR1, MINDY1, MINDY2, MINDY3, MIP, MITF, MKI67, MLANA, MLLT3, MLPH, MMD, MME, MMP11, MMP19, MMP28, MN1, MNS1, MOSPD3, MPHOSPH9, MPP1, MPZ, MS4A8, MSC, MSMO1, MSR1, MT-CO1, MT1A, MT1F, MT1M, MT1X, MT3, MTBP, MTHFD2, MTMR10, MTNR1B, MTSS1, MUC1, MUC15, MUC19, MUC21, MUC5B, MUC7, MUSK, MUSTN1, MVP, MXI1, MYC, MYH1, MYH10, MYH9, MYL2, MYL4, MYL9, MYLK4, MYO16, MYO1F, MYO1G, MYO3A, MYO6, MYORG, MZT1, NAA11, NAA25, NAA40, NAA60, NAF1, NALF2, NBEAL1, NCAPD3, NCEH1, NCF1, NCF4, NCKAP1L, NCOR2, NCR3, NDNF, NDRG1, NDRG4, NDUFB9, NECTIN1, NECTIN2, NEK1, NEK6, NELL1, NELL2, NEMP2, NFAM1, NFKBIE, NHEJ1, NHLRC2, NHSL2, NID2, NKAIN4, NKG7, NKPD1, NKX2-4, NLRP1, NLRP3, NMNAT2, NOC3L, NOLC1, NOP58, NPAS3, NPBWR2, NPC1L1, NPC2, NPFFR2, NPL, NPM1, NPTX1, NR2F1, NR4A1, NR4A2, NRAP, NREP, NRG1, NRIP3, NRROS, NRXN1, NSMCE2, NTAQ1, NTF3, NTN4, NTNG1, NTNG2, NTSR1, NUDT13, NUDT14, NUDT8, NUF2, NUP210, NXT2, OCA2, ODAD2, OLFM2, OPN3, OR2J2, OR2L2, OR2W3, OR4Q3, OR52A1, OS9, OSBPL10, OSCAR, OSM, OXCT2, P2RY10, P2RY6, P4HA1, PABPC5, PADI2, PADI3, PAGE3, PAGE5, PALD1, PANK1, PANX3, PAPLN, PARM1, PARVA, PARVG, PAX2, PAX7, PCARE, PCDH10, PCDH11X, PCDH11Y, PCDH15, PCDH9, PCDHA10, PCDHA6, PCDHB6, PCDHGB4, PCDHGB7, PCED1B, PCGF6, PCLO, PCOLCE2, PCSK2, PCSK6, PDCD1, PDCD1LG2, PDE1A, PDE1B, PDE3A, PDE4C, PDGFD, PDK1, PDK2, PDLIM7, PDP1, PDZRN4, PEPD, PERM1, PEX11A, PEX39, PF4, PFKFB4, PGA5, PGAP6, PGBD5, PGM5, PGPEP1L, PHETA1, PHEX, PHKA1, PHLDA3, PHOSPHO1, PHOX2A, PI15, PIANP, PIGN, PIK3C2G, PIK3R5, PIKFYVE, PINX1, PIPOX, PITPNM3, PIWIL2, PKIB, PLA2G15, PLA2G2A, PLA2G4A, PLA2G5, PLAC1, PLAU, PLAUR, PLB1, PLCB1, PLCB2, PLCB4, PLCD1, PLCG2, PLD6, PLEK, PLEKHA6, PLEKHO2, PLS1, PLXDC2, PLXNB1, PLXNC1, PMEPA1, PMP2, PNLDC1, PNOC, POC1B, PODN, PODNL1, POLQ, POLR3D, POLR3G, POSTN, POU2F2, POU3F2, PPARG, PPFIA4, PPIG, PPM1E, PPP1R14D, PPP1R18, PPP1R3C, PPP1R9B, PPP2R1B, PPP2R5C, PPP2R5D, PPP3CC, PPP4R3C, PRAC1, PRDM12, PRDM13, PRDM14, PRDM16, PRDM5, PREB, PRELID2, PRELP, PRF1, PRICKLE2, PRKACB, PRKAR2B, PRKX, PRLR, PROC, PROK1, PRPF3, PRPH, PRR15, PRR32, PRSS23, PRSS35, PRSS36, PRSS54, PRTG, PRUNE1, PSD3, PSG11, PSIP1, PSMG1, PSTPIP1, PTAFR, PTGER4, PTGS2, PTHLH, PTK7, PTPN22, PTPN3, PTPN6, PTPN7, PTPRC, PTPRCAP, PTPRE, PTPRH, PTPRN2, PTPRO, PTPRZ1, PUM3, PVALB, PXDN, PXN, PYCARD, PYGM, PZP, QSOX2, QTRT2, RAB11FIP1, RAB11FIP4, RAB3IL1, RAC2, RAD21, RAI14, RAMP1, RAMP3, RASGRF1, RASGRP1, RASGRP2, RASGRP4, RASL11B, RASL12, RASSF10, RASSF4, RASSF5, RBBP8, RBFA, RBMY1A1, RCL1, RCSD1, RDX, REG1A, RELB, RELT, RENBP, RERG, RETN, RFTN1, RFX3, RFX4, RFX5, RFX8, RGMB, RGS19, RGS4, RHBDL2, RHOF, RHOG, RHPN2, RIDA, RILP, RIMKLA, RIMS1, RIMS3, RIN1, RIN3, RIPPLY2, RMDN2, RNASE1, RNASE2, RNASE6, RNF113B, RNF207, RP1L1, RPL22L1, RPL24, RPL4, RPRM, RPS25, RPS3, RPS6, RPS8, RRAS, RRAS2, RSPH9, RSPO3, RTL3, RTN2, RTTN, RUMY1, S100A1, S100A13, S100A7A, S100A8, S100A9, S100P, S1PR2, S1PR4, SAMD11, SAMD14, SAMHD1, SAP30, SAPCD2, SASH1, SASH3, SATB2, SAXO1, SCARB1, SCD, SCG2, SCG3, SCN1A, SCPEP1, SCRG1, SCUBE3, SCX, SDC1, SDK1, SELL, SELPLG, SEMA3B, SEMA4G, SEMA6B, SEPTIN1, SEPTIN6, SERINC4, SERPINA3, SERPINB2, SERPIND1, SERPINE1, SFR1, SFRP1, SFRP4, SFXN1, SFXN2, SFXN4, SGMS2, SGO2, SH2B1, SH2D4A, SH3BGRL3, SH3PXD2A, SH3RF1, SH3RF3, SH3TC1, SHISA5, SHISA9, SHMT2, SHOX2, SHPRH, SIGIRR, SIGLEC1, SIGLEC15, SIRPA, SIRPB2, SIRPG, SIT1, SIX2, SKIDA1, SKOR1, SLAMF1, SLAMF6, SLAMF8, SLAMF9, SLC11A1, SLC12A1, SLC12A5, SLC13A5, SLC16A8, SLC22A1, SLC22A25, SLC23A3, SLC25A35, SLC27A5, SLC29A2, SLC2A1, SLC30A8, SLC35A5, SLC35B2, SLC35E4, SLC35F2, SLC35G1, SLC36A2, SLC36A4, SLC37A2, SLC37A4, SLC38A11, SLC38A4, SLC39A14, SLC43A2, SLC4A10, SLC4A8, SLC5A6, SLC6A11, SLC6A6, SLC7A10, SLC7A4, SLC7A7, SLC8A2, SLC8A3, SLC9A2, SLC9A3, SLC9B2, SLC9C1, SLCO2B1, SLITRK2, SLK, SMAD6, SMAD9, SMIM10, SMIM29, SMIM5, SMKR1, SMOC1, SMOX, SMPD3, SMPDL3B, SNAI3, SNAPC3, SNCB, SNORC, SNX20, SNX29, SNX4, SOCS1, SORCS3, SORD, SORL1, SOST, SOSTDC1, SOWAHD, SOX15, SOX21, SOX5, SP140, SP7, SP8, SPAG1, SPAG17, SPANXC, SPATA21, SPI1, SPICE1, SPIN2A, SPMIP1, SPN, SPOCD1, SPP2, SPSB1, SQLE, SQOR, SRF, SRFBP1, SRL, SRPK1, SRRM4, SSC5D, SSX1, SSX5, ST3GAL1, ST6GAL2, STAB1, STAC2, STAT5A, STEAP4, STK32B, STRA6, STT3A, STX1A, STXBP1, SUGCT, SULF1, SULF2, SYT12, SYT15, SYT6, SYTL2, TAC4, TAF1D, TAF8, TAGAP, TAGLN, TASP1, TAX1BP3, TBC1D10A, TBC1D10C, TBC1D2, TBC1D8B, TBX21, TBXAS1, TCAP, TCEA3, TCF7, TCF7L1, TCP11L2, TDRD1, TDRP, TEAD3, TEDC1, TEKT4, TENM1, TENM2, TERT, TES, TEX29, TFEB, TFEC, TG, TGFBR2, TGFBR3, TGM2, THEMIS, THY1, TIAM2, TICRR, TIGIT, TIMM13, TIMM8B, TIMP4, TIPARP, TJAP1, TLCD5, TLN2, TLR4, TLR7, TM4SF1, TM6SF1, TMC8, TMCC2, TMEM119, TMEM120B, TMEM125, TMEM126B, TMEM127, TMEM150A, TMEM150B, TMEM171, TMEM176A, TMEM176B, TMEM184A, TMEM196, TMEM200C, TMEM229A, TMEM273, TMEM47, TMEM53, TMEM59L, TMEM63B, TMEM65, TMEM74B, TMEM92, TMPRSS7, TMSB4X, TMTC1, TMTC2, TNFRSF11A, TNFRSF11B, TNFRSF12A, TNFRSF1B, TNFRSF21, TNFRSF6B, TNFSF13, TNFSF15, TNFSF4, TNFSF8, TNKS, TNNC1, TNPO2, TNR, TOX2, TPBGL, TPD52, TPM1, TPM4, TPP1, TPST2, TRAK1, TRAPPC1, TRARG1, TREM2, TRERF1, TRH, TRIL, TRIM33, TRIM36, TRIM58, TRIM8, TRMT1, TRPM1, TRPM2, TRPM8, TRPS1, TRPV2, TRPV3, TRUB1, TSGA10IP, TSHZ3, TSPAN18, TSPAN5, TSPAN7, TSTD1, TTC39B, TTC9B, TTLL1, TTN, TUB, TWF2, TWNK, TXNL4A, TYROBP, TYW5, UAP1, UBASH3A, UBE2E2, UCN, UGT2B11, UGT3A1, UHRF2, UNC13D, UNC5D, UPK3B, USP16, USP25, USP37, UST, UTP23, VAMP8, VASH1, VASP, VAV1, VCAM1, VEPH1, VGLL3, VNN1, VSIG4, VWA5A, WAS, WASHC5, WDFY4, WDR12, WDR44, WDR64, WDR72, WEE2, WFDC13, WFDC6, WFDC8, WFIKKN1, WIF1, WNT10B, WNT11, WNT16, WNT2, WNT5B, WNT6, WWP2, XCL2, XIRP2, YIPF3, ZAP70, ZBED2, ZBTB42, ZC2HC1A, ZCCHC24, ZDHHC21, ZDHHC22, ZDHHC23, ZFAND3, ZFPM1, ZNF208, ZNF385B, ZNF423, ZNF467, ZNF469, ZNF664, ZNF683, ZNF692, ZNF697, ZNF784, ZNF853, ZWINT, ZXDA, ZXDB, ZYX

Column: MOL2-16-2174-s001.xlsx-IMP_scoring_model_AIC-Gene; MOL2-16-2174-s006.xlsx-sheet2-trans_regulation
Genes (6): ACTB, COL13A1, GBP1, MT1A, MYC, UHRF2

Column: MOL2-16-2174-s006.xlsx-sheet9-Gene_expr_IMP_score_correlation
Caption: with methylation levels of specific promoter CpG sites (Fig. 4B, Fig. S3A, and Table **S6**)  Table S6. Analysis of molecular characteristics and pharmacogenomic data associated with IMP‐associated signature scores. (Sheet 1‐2.) CpG sites relevant to the six genes that comprise the IMP‐associated signature scoring model (cis‐ or trans‐ regulation). (Sheet 3‐8.) Results of DEG and preranked GSEA analyses of high‐ and low‐IMP_Risk groups. (Sheet 9‐13.) Identification of IMP_Risk score highly associating genes through Pearson correlation analysis. Results of over‐representation analysis and PPI network analysis.(Sheet 14‐17.) Results of GISTIC 2.0 on SCNA of high‐ and low‐IMP_Risk groups.(Sheet 18.) Spearman correlation analysis on drug response (AUC values) and IMP scores based on GDSC datasets  Click here for additional data file
Genes (950): ABCA2, ABCA3, ABCA4, ABCA5, ABCB6, ABCG8, ABLIM1, ABLIM3, ACAP1, ACOT12, ACP4, ACSL5, ACTA1, ACTA2, ACTL10, ADAP2, ADGRD1, ADGRG6, ADIRF, ADK, ADORA1, AFMID, AK3, AKIRIN1, ALDH1A1, ALDH1L2, ALOX5AP, AMELX, AMIGO2, ANGPTL7, ANK3, ANKRD18A, ANKRD29, ANKUB1, ANO4, ANO5, ANXA10, ANXA13, AOC2, AOC3, APC2, APELA, APOC1, APOL1, APOL6, AQP4, ARFGEF3, ARHGAP44, ARHGAP9, ARHGDIB, ARHGEF39, ARHGEF4, ARL11, ARRDC5, ARX, ASH1L, ASIC5, ASPHD2, ASPNAT, ASS1, ATAD2, ATP1B2, ATP2A1, AURKB, B3GAT1, BAIAP2L2, BCAS1, BEST4, BHLHA15, BICDL1, BIN2, BMP8A, BMP8B, BNIP3, BORCS6, BRICD5, BRINP3, BRSK2, BTC, BTK, C10orf71, C14orf180, C16orf90, C19orf84, C1QC, C1orf198, C5orf46, C8orf82, CA3, CACNG1, CADM1, CALHM5, CAMK1G, CAMK4, CAPG, CARD11, CASP5, CASTOR1, CAV1, CAVIN4, CBLN4, CBS, CCDC116, CCDC85B, CCDC85C, CCL2, CCL4, CCL8, CCNB3, CCR2, CCR5, CD163, CD2, CD244, CD27, CD320, CD36, CD37, CD38, CD3D, CD3E, CD5, CD52, CD53, CD6, CD69, CD70, CD79A, CD80, CD82, CD8A, CDC14B, CDC42BPG, CDCP1, CDH20, CDH3, CDK15, CEACAM1, CEACAM21, CELF2, CERS6, CFAP44, CFH, CFI, CGB3, CGREF1, CHD3, CHML, CHMP4C, CHRNA1, CHST13, CHST3, CILP, CIMIP2B, CISH, CITED4, CKMT2, CLEC18A, CLEC5A, CLEC7A, CLIC2, CLSTN3, CLTCL1, CLVS2, CNIH3, CNNM1, CNR1, CNTN6, CNTROB, COCH, COL11A2, COL13A1, COL22A1, COL23A1, COL24A1, COL25A1, COL4A3, COL5A2, COL6A6, CORO1A, CORT, COX7B2, CPA4, CPA5, CPEB3, CPNE5, CREB3L1, CRIP3, CRYAB, CRYGN, CT83, CTF1, CTPS1, CTSW, CUL9, CUX2, CXCL11, CXCL13, CXCL3, CXCR3, CXCR6, CYB5D1, CYBB, CYFIP2, CYP19A1, CYP2S1, CYP2U1, CYTH4, CYTIP, CYTL1, DBNDD1, DCAF8L2, DCHS2, DCLRE1A, DCUN1D5, DDN, DDX21, DDX4, DEF6, DENND1C, DENND2C, DGAT2, DHCR7, DHPS, DHRS3, DIRAS1, DKKL1, DLG3, DLL1, DLX1, DLX2, DNAH2, DNASE1L2, DOCK2, DOCK8, DOK3, DSEL, DTX4, DYNLT5, EEF1A2, EEF1B2, ELAVL4, ELFN2, ELMOD1, ENHO, ENTPD3, ENTREP1, ENTREP2, EOMES, EPCAM, EPHA1, EPHA6, EPYC, ERAS, ERMP1, ESPN, ESRRB, ESRRG, ETV1, EVA1C, EVI2B, EVI5L, F2RL1, FABP6, FABP7, FAM110D, FAM117B, FAM162A, FAM216A, FAM43A, FAM47C, FAM76A, FASLG, FASN, FBLL1, FBXW10, FCER1G, FCGR1A, FCGR2A, FCGR3A, FCHO1, FERMT3, FEZF1, FIBCD1, FKBP11, FMNL1, FMO1, FMO3, FOSB, FOXR2, FREM2, FRMD1, FSHR, FTCDNL1, FTHL17, FYRD1, GAB3, GABRA5, GADD45G, GAGE1, GAL, GALNT14, GALNT3, GARIN3, GARNL3, GAS2, GAS7, GASK1B, GBP1, GBP2, GBP4, GCA, GDF5, GDPD1, GGT1, GJA9, GJB2, GJB6, GLB1L2, GLIPR1, GLIPR2, GNAI1, GNAT3, GNB4, GNG4, GNG8, GNMT, GPC5, GPD1, GPHA2, GPR153, GPR20, GPR37, GPR63, GPR65, GPR82, GPRIN1, GPSM3, GPT, GRAMD1B, GRAP2, GREB1L, GRHL3, GRIK1, GRIP2, GRM7, GSG1L, GSX2, GTPBP8, GTSF1, GZMA, GZMB, H2BC3, H2BC6, H4C3, HADH, HAND1, HAVCR2, HBD, HBG2, HCK, HCN3, HCST, HEPH, HES2, HGF, HIF3A, HLA-DRB1, HLA-DRB5, HMGA2, HMOX1, HMX3, HOMER2, HOOK2, HOXA2, HOXA6, HOXB5, HOXC4, HPCAL1, HPDL, HSBP1L1, HSPB2, HSPB6, HSPB8, HTR1D, HTR2B, ICOS, ID2, IDO1, IFNG, IGDCC3, IGF1, IGF1R, IGFBPL1, IGLON5, IGSF11, IHH, IKZF1, IKZF3, IL12RB1, IL13, IL17RB, IL2RG, IL31RA, INAVA, INSYN2A, IRF4, IRS1, IRX4, IRX5, ITGA10, ITGAL, ITGAM, ITGAX, JAG2, JAK3, JAML, JCHAIN, JMY, JPH1, JPH2, JTB, KAZALD1, KBTBD11, KBTBD13, KCNA2, KCNA3, KCNB2, KCNC3, KCND2, KCNH1, KCNJ12, KCNJ3, KCNJ5, KCNJ9, KCNK4, KCNMA1, KCNN1, KDM4C, KHK, KIF21A, KIF21B, KIF25, KIF26A, KLF15, KLF4, KLHL13, KLHL17, KLHL41, KLK14, KLRC4, KLRK1, KRABD2, KRT81, KRT86, KRTAP13-1, L1CAM, LAG3, LAPTM5, LCK, LDLR, LENG9, LGALS1, LILRA2, LILRA6, LILRB1, LILRB2, LILRB3, LIN28B, LIN7A, LOX, LOXL3, LOXL4, LPAR3, LPL, LPXN, LRFN4, LRRC1, LRRC2, LRRC25, LRRC32, LRRC38, LRRC4C, LRRC7, LRRC73, LRRC75B, LRRN4CL, LSMEM2, LST1, LTB, LTK, LY86, LY96, LYNX1, LYPD6, LYPD6B, LYZ, MAD2L1BP, MAGEA10, MAGEA4, MAGEB1, MAGEB2, MAGEC3, MALL, MAMLD1, MAP1LC3C, MAP2K7, MAP3K5, MAP4K1, MARCHF1, MARCO, MATN3, MB, MBP, MCAM, ME1, MECOM, MEF2C, MEGF11, MEIS3, MEST, MILR1, MITF, MMP11, MMP23B, MN1, MNDA, MOB3B, MS4A8, MSLN, MSMO1, MSR1, MT1A, MT1G, MT1H, MT1M, MT1X, MTNR1B, MTSS1, MUC1, MUC5B, MUC7, MUSTN1, MXI1, MYBPC1, MYC, MYH10, MYL11, MYL3, MYL4, MYL9, MYLK2, MYO1F, MYO1G, MYO6, MYOM1, MYOM2, MYORG, MZB1, NAA38, NATD1, NCAPD3, NCF1, NCF4, NCKAP1L, NCOR2, NCR3, NDRG1, NDST3, NDUFB9, NEB, NECTIN1, NEK10, NFAM1, NFIX, NKAIN2, NKD1, NKG7, NKX1-2, NMB, NMD3, NPAS1, NPFFR2, NPL, NPTX1, NPW, NPY1R, NR1D1, NR2F1, NR4A2, NR4A3, NRG1, NRXN1, NUAK2, NUDT14, NUDT8, NXNL2, NXT2, OPCML, OPN3, OR2W3, OR3A2, OXCT2, P2RY10, P2RY6, P4HA1, PABPC3, PADI3, PAGE3, PALD1, PANX3, PAQR8, PARVG, PAX7, PCDHA5, PCDHGA11, PCDHGB4, PCDHGB5, PCDHGB7, PCED1B, PCSK9, PDCD1, PDE1B, PDK1, PDPN, PDZK1IP1, PEBP4, PERM1, PEX39, PF4, PGBD5, PGM5, PHOSPHO1, PHOX2A, PHYHIPL, PIK3R5, PIPOX, PITPNM3, PLA1A, PLAC1, PLB1, PLCB4, PLCG2, PLD6, PLEK, PLEKHA6, PLS1, PLXNB1, PMAIP1, PNLDC1, PNMA3, PNOC, PODN, POLN, POLR3G, POU2F2, POU3F2, PPARG, PPP1R1C, PPP1R3A, PPP4R3C, PRAC1, PRDM13, PRELID2, PRELP, PREX1, PRLR, PROC, PROK1, PRR15, PRR32, PRSS12, PRSS56, PSD3, PSG11, PSIP1, PTAFR, PTCH1, PTGER3, PTH1R, PTH2R, PTPN3, PTPN6, PTPN7, PTPRC, PTPRCAP, PTPRD, PTPRH, PTPRN2, PTPRO, PTPRR, PTPRS, PTPRZ1, PUM3, PVALB, PWWP3B, QRFP, RAB11FIP4, RAB37, RAC3, RAD23A, RAMP1, RAPH1, RASGRF1, RASGRP1, RASGRP4, RASSF10, RASSF4, RBMY1A1, RBPMS2, RCL1, RCSD1, RDH5, REEP1, REM1, RENBP, RETN, RFPL4B, RGCC, RGS6, RGSL1, RHBDL2, RHPN2, RIMS1, RIPPLY2, RLBP1, RNF144A, RNF207, RNF32, RORA, RPL21, RPL36, RPL37A, RPS25, RPS27, RPS28, RPS6, RPS8, RSPH9, RSPO1, RSPO3, RTL3, RXFP1, S100A13, S100A7A, S100A8, SACK1H, SAMSN1, SAPCD2, SASH3, SATB2, SAXO1, SCARA5, SCARB1, SCD, SCG2, SCML4, SCNN1B, SCRG1, SEPTIN1, SERPINA3, SFRP1, SFRP5, SGMS2, SH2D4A, SH3GL2, SH3PXD2A, SHD, SIGLEC11, SIGMAR1, SIRPB1, SIRPG, SIT1, SLA2, SLAMF6, SLAMF8, SLC11A1, SLC12A5, SLC16A8, SLC1A7, SLC25A35, SLC29A2, SLC35F2, SLC35F4, SLC35G1, SLC36A4, SLC38A4, SLC39A14, SLC43A2, SLC44A4, SLC5A2, SLC5A4, SLC6A11, SLC7A4, SLC7A7, SLC8A3, SLCO5A1, SLIT1, SLK, SLPI, SLX9, SMIM10, SMIM24, SMKR1, SMOX, SMPD3, SNAPC3, SNCB, SNX20, SORD, SORL1, SOSTDC1, SP140, SPACA4, SPAG17, SPICE1, SPN, SPNS2, SQLE, ST3GAL1, ST6GAL2, ST6GALNAC5, ST8SIA6, STAC2, STAT4, STEAP4, STK32B, STRA6, STT3A, SUGCT, SUN3, SYCE1, SYT15, SYT6, SYT8, SYTL5, TAC4, TAF1D, TAF4B, TAF8, TAFA5, TAGAP, TBR1, TBX20, TBX5, TCEA3, TCF24, TCP11L2, TDO2, TDRP, TEKT4, TENT5D, TERT, TES, TEX29, TFEC, TG, TGM2, THEM6, THEMIS, TIAM2, TIGIT, TIMM13, TIMP1, TIMP3, TIPARP, TLK1, TLR2, TM4SF1, TMCC2, TMEM107, TMEM125, TMEM132E, TMEM176A, TMEM176B, TMEM178A, TMEM184A, TMEM191C, TMEM196, TMEM229A, TMEM59L, TMEM74, TMIE, TMPRSS9, TMSB4X, TNF, TNFRSF11B, TNFRSF18, TNFSF15, TNNT2, TNPO2, TNR, TOP1MT, TOX2, TPD52, TRABD2A, TRAPPC1, TRIM15, TRIM55, TRIM58, TRMT1, TRPA1, TRPS1, TRPV2, TSPAN7, TSPYL2, TUB, TUBA3C, TUBB2B, TULP1, TYROBP, UAP1, UBASH3A, UCK2, UGT2B4, UHRF2, UNC13D, USH1C, USP29, UTP23, VAMP8, VAV1, VCAM1, VNN1, VSIG10L2, VSTM5, VWA3A, WAS, WASHC5, WDR43, WDR44, WDR72, WFDC2, WFIKKN1, WIF1, WNT11, WNT6, WWP2, XCL2, XIRP2, ZBED2, ZBED6, ZDHHC22, ZDHHC23, ZMAT1, ZNF333, ZNF536, ZNF683, ZNF780B, ZNF853

Column: MOL2-16-2174-s006.xlsx-sheet12-PPI_String_database
Genes (87): ACSL5, ACTA2, ALOX5AP, AMIGO2, APOL1, ARHGDIB, ARHGEF39, ARHGEF4, ASS1, BHLHA15, BIN2, BNIP3, BTK, C14orf180, CAMK4, CAV1, CELF2, CFH, CIMIP2B, CITED4, COL11A2, COL4A3, CPNE5, CXCL13, DDN, DDX21, DGAT2, DHCR7, DLL1, DLX2, DOCK2, DOCK8, EEF1A2, EEF1B2, EPHA6, FASN, FBLL1, FCGR1A, FCGR2A, FRMD1, GAB3, GBP1, GLIPR1, GLIPR2, HAVCR2, HLA-DRB1, HOXA6, HOXB5, HSPB2, ID2, IGF1R, IHH, IKZF1, ITGAM, JAG2, KLHL17, LPXN, LY96, MAP2K7, MAP3K5, MATR3, MITF, MSR1, MXI1, MYC, MYOM2, OR2W3, PTPRC, PUM3, RAC3, RAD23A, RCL1, RPL21, RPL36, RPL37A, RPS25, RPS27, RPS28, RPS6, RPS8, SLC16A8, SLC1A7, SLC29A2, STAT4, TGM2, TIMM13, TLR2

Column: MOL2-16-2174-s006.xlsx-sheet12-Unnamed_1
Genes (78): ARHGEF4, CARD11, CAV1, CCDC85C, CXCL13, DDN, DGAT2, DHCR7, DHPS, DOCK2, EEF1A2, EEF1B2, FAM162A, FASN, FRMD1, GBP2, GLIPR2, GRAP2, HADH, HOXB5, ID2, IGF1R, IKZF1, IRX5, ITGAM, JAG2, KBTBD11, LPXN, LRRC1, LTK, MAP2K7, MAP3K5, MITF, MN1, MSR1, MYC, MYOM2, NCKAP1L, NCOR2, OR2W3, PARVG, PERM1, PGBD5, PNMA3, PSIP1, PTPRC, PTPRO, RAC3, RCL1, RPL21, RPL36, RPL37A, RPS25, RPS27, RPS28, RPS6, RPS8, SIGMAR1, SLC16A8, SLC1A7, SLC6A11, SLC7A7, SMKR1, STAT4, TERT, TFEC, TGM2, TIAM2, TIMM13, TIMP3, TLR2, TMCC2, TMPRSS9, TMSB4X, TPD52, TRIM58, UCK2, VCAM1

Column: MOL2-16-2174-s006.xlsx-sheet13-PPI_Hubba_plugin
Genes (99): ACSL5, ACTA2, ALOX5AP, AMIGO2, APOL1, ARHGDIB, ARHGEF39, ARHGEF4, ASS1, BHLHA15, BIN2, BNIP3, BTK, CAMK4, CARD11, CAV1, CFH, CITED4, COL4A3, CXCL13, DDX21, DGAT2, DHCR7, DLL1, DOCK2, DOCK8, EEF1A2, EEF1B2, FAM162A, FASN, FBLL1, FCGR1A, FCGR2A, GAB3, GLIPR1, GLIPR2, GRAP2, HADH, HAVCR2, HLA-DRB1, HOXA6, HOXB5, HSPB2, ID2, IGF1R, IHH, IKZF1, ITGAM, JAG2, LTK, LY96, MAP2K7, MAP3K5, MATR3, MITF, MN1, MSR1, MXI1, MYC, MYOM2, NCKAP1L, NCOR2, OR2W3, PNMA3, PSIP1, PTPRC, PTPRO, PUM3, RAC3, RAD23A, RCL1, RPL21, RPL36, RPL37A, RPS25, RPS27, RPS28, RPS6, RPS8, SIGMAR1, SLC16A8, SLC1A7, SLC6A11, SLC7A7, SMKR1, STAT4, TERT, TFEC, TGM2, TIAM2, TIMM13, TIMP3, TLR2, TMCC2, TMPRSS9, TMSB4X, TPD52, TRIM58, VCAM1

Column: MOL2-16-2174-s009.xlsx-sheet1-Unnamed_2
Caption: the 29 functional gene expression signatures (FGES) sets (Fig. S4A and Fig. 6A, Table **S7**)  Table S7. Analysis of TME pattern and prediction of immunotherapy response. (Sheet 1‐3.) GSVA of the pan‐cancer TME functional signatures and consensus clustering of four TME patterns. (Sheet 4‐6.) Gene symbols of T‐cell inflamed signature (TIS), results of TIDE analysis, and information of the IMvigor210 cohort including the IMP_Risk scores  Click here for additional data file
Genes (27): CA9, CCL17, CCL2, CD19, CD28, COL1A1, CSF2, CXCL8, CXCL9, FN1, FOXP3, HLA-A, HLA-DRA, IDO1, IFNG, IL10, IL4, MKI67, MPO, NKG7, NOS2, NOS3, PDCD1, SNAI1, TBX21, TNF, VEGFA

Column: MOL2-16-2174-s009.xlsx-sheet1-Unnamed_3
Genes (29): ARG1, CCL22, CCL7, CD160, CD274, CD40, COL1A1, COL1A2, CSF3, CTLA4, CXCL1, CXCL10, ELANE, ESCO2, GZMA, HLA-B, HLA-DRB1, IFNB1, IL2, IL5, ITK, KDR, MMP9, MRC1, MS4A1, SNAI2, TGFB1, TNF, VEGFB

Column: MOL2-16-2174-s009.xlsx-sheet1-Unnamed_4
Genes (28): CCL1, CCL8, CD244, CD3D, CD40LG, CETN3, COL1A2, COL5A1, CTLA4, CXCL11, CXCL12, CXCL2, FLT1, GZMB, HLA-C, HLA-DMA, IFNA2, IL10, IL13, IL1B, MMP2, MSR1, PRTN3, TGFB2, TNFRSF13C, TNFRSF4, TWIST1, VEGFC

Column: MOL2-16-2174-s009.xlsx-sheet1-Unnamed_5
Genes (29): ACTA2, B2M, CCL26, CCL28, CCL3, CD163, CD3E, CDK2, COL4A1, CR2, CTSG, CX3CL1, CXCL5, CYBB, HLA-DPA1, ICOS, IL10, IL21, LAG3, MMP1, NCR1, PDGFC, PRF1, SOCS3, TGFB3, TNFRSF18, TWIST2, VCAM1, XCL1

Column: MOL2-16-2174-s009.xlsx-sheet1-Unnamed_6
Genes (29): CCL11, CCL3, CCND1, CCR2, CCR4, CCR8, CD3G, CMKLR1, COL3A1, CSF1R, CXCL8, CXCR1, FGF2, GATA3, GZMK, HLA-DPB1, IL22, IL6, KLRC2, MMP3, PDCD1LG2, PTGS2, TAP1, TBX21, TNFRSF17, TNFRSF9, TNFSF10, VWF, ZEB1

Column: MOL2-16-2174-s009.xlsx-sheet1-Unnamed_7
Genes (27): BTLA, CCL4, CCNE1, CCR4, CCR8, CD27, CDH5, CXCL8, CXCR2, FAP, HLA-DMB, IKZF4, IL21, IL4I1, IRF5, KITLG, KLRK1, MIF, MMP12, NCOR2, STAT4, TAP2, TNFRSF13B, VTN, XCR1, ZAP70, ZEB2

Column: MOL2-16-2174-s009.xlsx-sheet1-Unnamed_8
Genes (25): AURKA, CCR10, CD22, CD226, CD80, CDH2, CSF1R, CX3CR1, CXCL5, CXCR1, FCGR3B, FLT1, GNLY, HAVCR2, HLA-DQB1, IKZF2, IL12A, IL12RB2, IL6, LGALS7, LRP1, MMP7, MMRN1, SIGLEC1, TAPBP

Column: MOL2-16-2174-s009.xlsx-sheet1-Unnamed_9
Genes (19): AURKB, CCL5, CD177, CD248, CD68, CD79A, CD86, CSF1, CSF1R, CXCR2, ENG, FASLG, GZMH, HLA-DQA1, IL12B, LGALS9, MMP11, PGF, TIGIT

Column: MOL2-16-2174-s009.xlsx-sheet1-Unnamed_10
Genes (18): CCR3, CD28, CD40LG, CD79B, CIITA, CLEC14A, COL6A1, CSF2RA, CXCL5, CXCR3, E2F1, FFAR2, GNLY, IL23A, LAMA3, PLOD2, TBX21, VSIR

Column: MOL2-16-2174-s009.xlsx-sheet1-Unnamed_11
Genes (14): ADAMTS4, BLK, CD5, CD83, COL6A2, CSF3R, EOMES, IFNG, KDR, LAMB3, MMRN2, MYBL2, PGLYRP1, VSIR

Column: MOL2-16-2174-s009.xlsx-sheet1-Unnamed_12
Genes (11): ADAMTS5, ANGPT1, BUB1, CD8A, COL6A3, CXCR4, FCRL5, KIR2DL4, LAMC2, TNFSF4, TRAT1

Column: MOL2-16-2174-s009.xlsx-sheet1-Unnamed_13
Genes (10): ANGPT2, CD8B, CXCL12, EOMES, ICOSLG, IL6R, LOX, PAX5, PLK1, TNC

Column: MOL2-16-2174-s009.xlsx-sheet1-Unnamed_14
Genes (8): CCNB1, CXCR2, ELN, FBLN1, GZMB, STAP1, TEK, TNFSF9

Column: MOL2-16-2174-s009.xlsx-sheet1-Unnamed_15
Genes (7): CCL15, CD70, COL5A1, FGFBP2, LUM, MCM2, VWF

Column: MOL2-16-2174-s009.xlsx-sheet1-Unnamed_16
Genes (6): CDH5, COL11A1, CSF1, KLRF1, MCM6, MFAP5

Column: MOL2-16-2174-s009.xlsx-sheet5-TIS_Signature_Ayers_et_al_DOI_10_1172_JCI91190
Genes (18): CCL5, CD27, CD274, CD276, CD8A, CMKLR1, CXCL9, CXCR6, HLA-DQA1, HLA-DRB1, HLA-E, IDO1, LAG3, NKG7, PDCD1LG2, PSMB10, STAT1, TIGIT
